Paper: PMC13802305
Gene lists read by software from the paper's tables and supplementary files (Rummagene). Names were converted to human gene symbols, whatever the organism studied; row order is not kept.

Column: v1.xml-Table_4-Gene
Genes (16): PTCH1, WNT10A, CDH1, RUNX2, BHMT, PAX3, PDGFC, VAX1, FZD6, TP63, GRHL3, MTHFR, CRISPLD2, TBX22, TBK1, MSX1
